Gene lists read by software from the paper's tables and supplementary files (Rummagene). Names were converted to human gene symbols, whatever the organism studied; row order is not kept.

Genes (245): SIGLEC5, EPSTI1, MT1G, PLAAT4, KCNJ2, MSRB2, HERC5, GRAMD1B, SIPA1L2, PRRG4, IFI35, OAS1, TDRD7, CCRL2, POLB, BATF3, TRIM22, APOL6, SQOR, SPATS2L, BMX, ASPHD2, RAB20, NFIX, BAZ1A, DHRS12, ADM, MT1A, MTHFD2, TNFSF10, TMEM51, ARHGEF10L, IRF7, NOD2, ANXA3, CD40, MR1, MUTYH, OSM, MAFB, CEACAM1, JAK2, SIGLEC16, NACC2, TIFA, CHMP5, CIITA, LAP3, CLEC5A, SFT2D2, CXCL10, FGL2, GALM, RNF213, DDX60L, SLC6A12, TMEM140, PARP10, LILRB1, STAT2, ETV7, CCDC146, C1QC, RTP4, ERLIN1, CTSL, P2RX7, AIM2, PARP14, C3AR1, SAMD4A, GM2A, RAB24, GPR84, NEXN, PARP12, SOCS3, GPBAR1, IGF2BP3, DDX60, DHX58, PSTPIP2, FAM241A, FRMD3, FPR2, MUC1, TIMM10, PSMB9, H2AC18, ATF3, TMEM268, C2, CASP5, ISG15, SLC22A4, VAMP5, IFI27, PML, SP140, BRSK1, TAP1, H2BC5, FAS, TCN2, TAPBP, CD38, GCH1, LGALS3BP, GK, CASP7, AFF1, CEP15, WDFY1, PLSCR1, TYMP, ALAS2, ALPK1, SMCO4, DDIAS, OAS2, APOL2, CASP4, LHFPL2, SLAMF8, VPS9D1, RGS1, KIAA0319L, MCTP1, ZNF438, MT2A, RHBDF2, APOL1, IL1B, OAS3, SERPING1, PSMB8, IFI6, DMXL2, SEPTIN4, HSPA6, BATF2, KCNJ15, CD274, TRIM21, SLITRK4, STK3, APOL3, H4C8, GAS6, EPB41L3, OASL, GBP4, HELZ2, CD74, IFI44L, KREMEN1, HCAR3, CARD16, SLC26A8, SLAMF7, LIMK2, ZBP1, SDSL, MYOF, HCAR2, SORT1, STAT1, TRIM6, PIK3AP1, ANKRD22, SOCS1, HAPLN3, PDCD1LG2, IFIT3, IDO1, IFITM3, DYNLT1, PLA2G4C, IFIH1, IFIT5, LMNB1, SERPINA1, STX11, LAMP3, IFIT2, PARP9, GBP1, TLR7, GRIN3A, C1QB, LRRK2, PLAUR, CGAS, TAP2, H2AC20, DHRS9, TRANK1, P2RY14, H2AC19, IL15, MOV10, RIPK2, ASPRV1, CALHM6, NETO2, LACTB, TNFAIP2, IFIT1, ALDH1A1, IRF1, NCF1, TGM2, DYSF, RSAD2, CASP1, SCIMP, RMI2, GBP5, GBP6, SOD2, UBE2L6, N4BP2L2, CMPK2, TNFSF13B, FFAR2, SBNO2, GADD45B, GBP2, KCNMA1, PSME2, SCO2, IFI44, TRAFD1, WARS1, FCGR1A, ATF5, DRAM1, DTX3L, OTOF, TNFAIP6, XAF1, DENND1A, SAMD9L, FBXO6, RIGI
Column: DataSheet_1.xlsx-DEG_Typ_Oxf__up-Gene_Symbol

Genes (33): NELL2, LRRN3, KLRC3, PIK3IP1, CRTAP, SGK1, PRSS33, CACNA1I, NRG1, DPEP3, LY9, CACNA2D3, CLC, CLYBL, EEIG1, C12orf57, SESN1, OLIG1, MAL, FCMR, IL23A, PASK, GPR183, OSBPL10, UAP1L1, TMEM8B, KLRF1, ACACB, SPNS3, FCGBP, FCER1A, DRC2, DBP
Column: DataSheet_1.xlsx-DEG_Typ_Oxf__down_txt-Gene_Symbol

Genes (129): FOSL2, JUNB, ATG2A, PPP1R16B, EIF2AK2, NFIL3, SON, BCL2A1, MAP1LC3B, CTRL, PDE4B, CHD1, PRKAA1, JMJD6, SMAD3, ADM, MAFF, TYMS, MN1, SF1, TMED10, CDC42, PHF1, ATF3, NAMPT, FURIN, IDS, IFI44, KLF10, SERPINB2, DUSP5, NR4A3, JUN, CXCL8, EZH2, HSPA9, UBE2J1, IL1B, HAUS3, NR4A2, RGS1, TNF, IL6, SP100, BHLHE40, BCL2L11, SOX4, RELB, EIF1, PPP1R15A, CXCR4, RNASEH1, PTGDS, DDIT3, PTP4A1, STK17B, BRAP, SEMA3F, JOSD1, DUSP4, CD83, ULK1, KLF9, PLAUR, TFRC, CIRBP, KIF14, NINJ1, RBM38, KCTD20, BTG3, PIGA, PLEKHM2, PPIF, DDX39A, NFKBIA, IFI27, CDKN1A, PTS, SLC7A5, IL1RN, SLC3A2, HMGA1, RORA, HSPA5, JUND, FOXK2, LRRC32, RNF10, SFPQ, EREG, PHLDA2, GADD45B, NR4A1, G0S2, HSPA13, CD69, MSC, TRAF4, AREG, DUSP2, CREM, DUSP10, GADD45A, HIF1A, DDX21, ICAM1, SLC2A3, VEGFA, TSPYL2, AGRN, TIPARP, SIK1, CCL20, PMAIP1, ATF4, PAIP1, DDIT4, IFRD1, SLC25A36, ILF3, OASL, CXCL2, NF2, TNFAIP3, CCL3, SAR1A, UBE2D3, THBD
Column: DataSheet_1.xlsx-DEG_Rotavirus_up-Gene_Symbol

Genes (185): CR2, RAB31, PRUNE1, CD24, RBM5, MS4A1, SCAF11, CDYL, PAFAH1B1, MTSS1, IL11RA, TXNDC9, PSTPIP1, TPM1, PF4V1, PF4, NEK9, FBLN5, FCMR, CAT, PNISR, CLK2, PCMT1, RGS19, AP1S2, MICAL2, IFFO1, IKBKE, KHDC4, ACTR2, SSBP2, MORC2, METTL18, SNX1, IL7R, PASK, ILK, PPBP, RGL2, FPGT, ATM, CCR2, FTO, ARPC5, SLA, HCK, TNFSF14, RBL2, EDRF1, PURA, GPR18, SPOP, IL6R, CD180, TIAM1, CETN3, RRS1, GATD3, DPYD, KCTD12, GRAP2, ATRX, CD1C, LRRN3, LYL1, PLXNC1, SLK, FHL1, BCL11A, ELMO1, NRGN, HINFP, PCDH9, TPM2, DPYSL2, TBXAS1, CREBL2, SNX27, MLH3, MSH2, STX7, COMT, IL27RA, ACTN1, RAB22A, CAMKK2, CPVL, RNF14, VCL, NSL1, ABCC3, CD33, ITGA2B, RGS14, S1PR4, CD72, FCER1A, ACOT13, DYNLL1, SPG11, RPS6KA3, FLI1, MECP2, DIDO1, STK38, CFDP1, SLC35A1, GNAZ, OGG1, MED12, PYGL, H2AC6, PRKAR2B, METTL3, LPXN, SRSF7, BTN3A3, WDR7, RSRP1, DUSP6, PDHB, RTL8C, F13A1, PIGF, BCL2, NREP, PPP1R11, HBB, CITED2, EPHX2, GCA, FCGR3B, GAS2L1, SPTSSA, SETX, RALBP1, STAMBP, DDX17, GLRX, DOK1, ADRB2, NDUFAF3, TRAF3IP3, ATP10D, RTN1, RXRA, PSMD12, CSF1R, CD300A, RASA1, GTF2H5, KLHL9, LARP4B, RIPOR2, TSC22D1, FAM50B, MFAP3L, PEX11B, FYB1, NFE2, FGL2, MAPRE2, LUC7L3, IL16, AHSA1, TRIM44, NMT1, CTTN, VIPR1, ESYT1, PREPL, SPARC, VCAN, BRD8, ATP5MG, ATP6V1D, HSPA1L, BTK, ALDH1A1, TMEM63A, CREB1, GNG11, HNRNPA0, KDELR2, ZNF217
Column: DataSheet_1.xlsx-DEG_Rotavirus_down-Gene_Symbol

Genes (78): SNRK, PTGS2, CSGALNACT2, SAXO6, IFNGR1, PRP4K, PIK3C2A, AASDHPPT, PRKAR1A, DCP2, ACSL4, ADAM10, NAA50, ZBTB11, CDC50A, NEK7, CASP8AP2, SUCO, PTPRC, SP3, PPP1R12A, QKI, ROCK1, TCF7L2, CREBZF, CDK17, GLS, PHTF2, DMXL2, CCNT2, PELI1, SMC4, FPGT, PPP1CB, JMJD1C, CLK1, DDX3X, MBNL1, SENP6, DEK, MAP3K1, LBR, PCMTD2, PPIP5K2, CCNG2, SLC38A2, RP2, RNF138, RBM25, KLHL2, CD164, PNISR, FLI1, DMXL1, PLEKHF2, IRAK3, BCLAF1, FMR1, ZMYM2, WASHC4, SRSF10, CD46, TMED5, DR1, MARCHF7, NCOA2, SNX10, ZFAND5, RAB11A, SRP9, ITGA4, PKN2, BACH1, UBR5, MEX3C, TBL1XR1, BLTP1, PTPN12
Column: DataSheet_1.xlsx-DEG_ETEC_up-Gene_Symbol

Genes (1152): PTPRN2, JTB, AIP, MAPK1, PRPF6, CYP4F2, TIA1, CACNB2, PAGE1, PURA, BAD, MSX2, MLC1, KMT2D, CRX, MAP2K6, ABCC4, TNFRSF21, IRAK3, RAP1GAP2, PHKB, SNAI2, VDR, HEXIM1, ARG2, TCF4, CSF1, FGF1, ELMO1, ARIH1, PRDM1, PLOD3, RPL36AL, DSC3, MAX, PLAGL2, IFNAR2, CDO1, PDK3, SEC24A, CELF2, DNASE1L2, CACNA1G, PEMT, APPBP2, IFI44, KAT6B, RAB11A, ST3GAL2, CAMSAP2, ESR2, EDN3, TSHR, ACSL4, SPAG9, XRCC5, SPOP, SYNGR2, UPF2, FBLN1, IL10RB, PTP4A1, KRT1, SUN2, STK38, ZMYM2, SLC6A5, PTTG1, TEAD4, GLI1, TSSK2, ATP6V0A1, ZNF135, KALRN, SF1, GFRA1, NKX2-2, PPP6C, PCBP2, RPS16, TGM2, DKK3, CITED2, BLMH, PIP5K1B, SCAF11, KIF21B, ASMTL, GAS2L1, PRKG2, TUSC3, CACNA1C, PSMB4, MTHFD2, RASA1, PSPH, KLHDC10, ARSD, FOXE1, MRPS18B, ATP6V1G2, STON1, PPP2R5B, CDYL, GFRA2, CREB1, NEMP1, UBE2D2, PPFIA1, PPP3CA, PDLIM5, DRD2, CD83, CUBN, EDNRA, THRA, TRIM38, CST6, SRPK1, PLXNC1, UBE2H, SPTAN1, CD72, PTPRO, TRAM2, GNAL, FOLR1, PPP1CA, TBX1, GPX7, PDE4B, PTBP3, PPP3CC, OSMR, UROS, JUNB, MORC2, PLIN1, CBX1, NPC1, BAG5, SLC5A5, ADORA1, RAB11B, TIAM1, RGS13, PNISR, USP10, FCN3, SKI, FBXO21, CELSR2, DNTTIP2, ADGRG1, AKAP12, PAX3, TPM1, CD300A, FCMR, NACA, KLK6, WDR7, ECE1, TBX5, EIF1, KYNU, CD3D, ERG, FHL2, ANK2, GRK6, CNBP, MYOF, PRKAR2A, CELSR3, PFKFB2, OCRL, IDS, TP53I11, LPXN, PRRC2A, NUP205, PRSS12, DPYS, UBR2, PHGDH, FCER1A, FUT4, HOXC11, NAA10, ADD3, WNT7A, HBP1, CPT1A, FKBP8, MCL1, HIPK2, CDK1, CDK5R1, S100A9, TLR1, TUSC2, SNRPD3, MTSS1, MORC3, SACS, RPS6KA2, EEF1A1, FGA, RNMT, FOXG1, AGTPBP1, SGK1, IL5, TMPO, NRGN, STAT3, RBMXL2, FARP1, PIM1, ANXA9, MAPT, CD40, MLH3, HOXA10, SERPINE1, ERCC4, NPY5R, FGF13, CYTIP, ONECUT1, PASK, CNTRL, RCAN2, TPD52L1, ST3GAL6, BAIAP2, AKAP13, RGS6, MDM2, PDGFRB, RND2, TH, PIAS3, LRRC17, FGFR3, SPAG5, ZMYND8, HMGN4, RPL10A, DPP6, SRC, WFS1, OR2H2, GLYAT, ILF3, STAT2, DPYD, NR3C1, UTF1, DOCK3, TRIM27, TNC, BHLHE40, OSGIN2, ZNF500, NDUFB1, CDKN2D, IRS2, ATP6V1A, MLEC, IFNA10, IL9, RGS1, HNRNPU, FAM168A, NPTN, PTPRC, GRSF1, LILRA2, RARB, GNAS, MAN1A1, KRT10, BTRC, IL1RN, ATP2B3, LDHA, CIRBP, SSBP2, TRAF4, F2RL1, WWP2, GART, TCEA1, YME1L1, HNMT, PCNA, TUBA1A, RAMP2, MET, LMNB1, OASL, RRS1, EVI5, KLF12, SRSF6, BUB3, IFNG, MR1, UBE2G1, CAPRIN1, HOXA11, EXPH5, MTMR11, LSAMP, FAS, TUB, PGR, AKAP9, FAM20B, ZNF324, PEA15, ATP2A2, AHSG, MFAP3, ZNF79, RBCK1, MARCKS, CYC1, SENP6, HSPA6, PRPS2, NRP2, ERCC2, ZNF254, CLIP3, SRRM2, ENOX2, FGF8, E2F4, NCOA2, TNFAIP1, XYLB, JRK, GRK2, PIK3R3, BMPR1A, MPRIP, GUCY2F, DYRK1A, GGA2, SOX2, HAP1, CADM1, CASP8, PHF8, MMP19, CAPN7, ZNF75D, CUL4B, SOX3, NRL, GNAI1, MYCN, SYNE1, NCAPH, ARHGEF12, WNT2B, HNRNPC, RPL41, IFNA8, PIP5K1A, BTG1, ARID1A, SIM2, SLK, ATM, PARM1, PPP1R2, PARP2, SPAM1, UCP3, MYO1C, GSTM5, PSMC4, UBN1, SIGLEC6, MAD1L1, SLC25A12, TRIP4, RAB31, CR1, ZZEF1, CA12, METTL1, AFF1, NFASC, RCBTB2, CASP9, MFAP2, ENG, RBBP4, ATF3, IFI16, HNRNPA2B1, ATG12, ATP4A, RALGDS, SLC15A1, CHST1, MSR1, PRICKLE3, MAD2L1, OPTN, PHYH, PSMC2, ST3GAL4, STAB1, BCL2, EDA, DNAJC16, PPP3R1, HMX1, RAB2A, NFRKB, KMO, NCAM1, POU2F2, CTSH, CDK13, ZMYND11, GRIK2, PIK3CD, MAP4K5, CXCL12, MSH3, CALD1, RNF40, TNFRSF4, CAV2, OAS2, JAG1, OFD1, CRYZ, MUC1, EEF1D, PTPN22, PTGDS, CLK1, EEA1, NF2, ARHGAP1, MEF2C, SMS, SON, CALB1, ZNF623, GAD1, RARRES1, ACTB, HMMR, FSHB, SLC75A1, DMPK, MID1, ETF1, AIM2, TRRAP, CSNK2A1, CCT7, EIF4EBP2, NOP14, PLCB1, NTRK1, SLC2A3, CD40LG, KLK7, PAIP1, CHRNA3, PRKDC, SP3, GK, ATP11B, CSNK1G2, SMG7, CYB5A, PPP2R1B, IRF1, SIK2, PKNOX1, LIG3, SERPINA1, ATP2C2, SF3B1, RASGRF1, MC5R, LAMP2, OGG1, G3BP2, BNIP3L, CXADR, GRB14, NT5C2, LPAR1, PRKCA, PRMT2, ANPEP, SMC1A, AKT1, TNNT3, RHOA, CDKN2B, PACSIN2, RAB33A, GRIK3, IL6R, GAS1, TRAF2, SLC29A1, ACACB, BNIP1, LYST, RASGRP2, CDC42BPA, CCR4, CYP1A1, PLA2R1, ADGRB3, PAK2, PTPRK, PRP4K, XK, FOXN3, GUCY1A2, EPM2A, MAML1, NAMPT, APP, SOS1, DHX15, GTF3C2, PLIN3, TCOF1, KHK, NAT2, NIPBL, RPL37, GPC5, CDK6, CDX2, RRBP1, YAF2, ADD1, SCN2A, GNA12, PRB1, PHLPP2, TENM1, CYP2C8, L1CAM, RPLP1, RPRD2, NREP, LILRB1, PAFAH1B2, SUPT3H, RGS14, RPS6KA3, DSC2, FDPS, BCL2L1, NFATC4, CFDP1, HOXB13, RPS15, MBP, GRM3, VAMP2, CRKL, FABP7, GAK, TNK2, TLN1, PRKCB, HNRNPH1, FCGR2B, AAK1, CDKN1C, STAT1, HLA-F, HMGA1, GLS, NTRK2, PSMA3, HLA-DPB1, JAK1, CDKL1, FPGT, GLI2, TSPAN8, MAPK11, REPS2, RABEP1, HNRNPUL1, PVR, C2CD5, RABGGTA, TPM2, ANXA3, SFTPB, SRSF5, EXOSC10, CLCN6, R3HDM1, FRY, CD9, PPIL2, MYB, ITGA2B, STX16, GNL1, COLGALT2, FLNA, ENO2, TSPAN2, SETDB1, IFRD2, INPP4A, CRY1, TM9SF2, CALR, SH3GL1, COL4A6, PPP2R1A, PPIF, CXCL2, RECQL5, RBM12, RPS9, CPA1, SOCS3, ZNF80, MRPL19, IHH, FAM107A, PTK6, CDH2, USP4, PDCD10, FBLN5, SPAG8, NUMA1, WTAP, MEOX2, SLA, GRIK1, NDUFAF3, ZBED4, MAZ, PREPL, DHX34, PLAUR, SLC12A4, COPA, SCML2, PNN, PTGFR, KLK11, MYL4, KPNB1, RGS10, PDK2, NR4A2, CCNT2, SAT1, TXNIP, TLE4, SLC38A3, NENF, YIPF3, TLE2, NRG1, ING1, IL9R, S100A2, HK2, OR7E24, PITX2, FOXH1, DZIP3, CTSB, NME6, GADD45A, FYN, SETD1A, VAT1, TRANK1, SLC12A2, PEX1, MGA, GLUD1, CTBP1, USP19, ICA1, PTPN1, RAD54L, SPRY2, NMT2, FUBP3, MDN1, IGFBP7, ZFYVE9, PSMD12, RGS12, RNF6, TLK2, COX8A, SULT1B1, SOCS1, VEGFA, ATRN, THOC1, PSMB2, IFNA14, SMPDL3A, BCLAF1, PIK3CG, UNC13B, RBMS1, VCAM1, CDK2, POLR2I, RTN1, NFYB, DTNA, SUPT4H1, PIP4K2A, CCK, RRP7A, GABRB1, ANXA1, COX5B, GBE1, PSIP1, BCL6, TRO, SEMA4D, IL27RA, SMG5, NUP98, CD1C, SERPINI1, LDB3, SEPHS1, DNAH17, FN1, XPC, S100G, CRCP, CR2, IGF2BP3, PDGFA, RNF10, ERBB2, BNC1, PRDM2, TPP2, PTPN11, HSPB3, LLGL2, TFEC, ATP6V0E1, SLC24A1, AREG, ACE, KLK2, RNF4, TUBB3, APLP2, CAMK1, H6PD, STK39, SYN1, PPP2R2A, NHLH2, PKMYT1, ADAM17, LTK, RBL2, VPS13A, HNF4A, FARP2, MAP2, GRIA3, RER1, CD47, RPL6, FCGR3B, ERCC6, TRAF5, TCERG1, NDC80, LPP, BRMS1, NTN3, CBX6, RECK, HERC4, ENPP1, NME4, TGM3, PAICS, MAD2L1BP, ZC3H13, AFF2, SUPT7L, KDM4C, ATP2B1, CEACAM1, HOXA4, SCARB1, STK17B, RAB11FIP3, TNKS, MAPRE2, GALE, SLC7A11, TYROBP, VEGFB, GDF5, DHCR7, ELK4, BCL2L11, LHX2, RPS15A, GPM6B, METAP2, FBL, GTF3C1, CALB2, TGM5, MYCL, MBTPS1, SEC63, ATP2C1, U2AF2, FILIP1L, APBB2, ZNF460, BID, ACSM3, CDC123, RNF115, RPS17, FPGS, ORC5, KCND3, TNFRSF9, CDK10, PRPH2, NEDD9, RIOK3, PARG, SGCD, CIAO1, SP100, DXO, CAMK2A, TSPYL4, BASP1, SNX17, CD44, NFIC, LCK, TLR2, FIBP, RAE1, GEM, AQP1, STX7, ALDH3A2, ASIC2, ANK3, PEX5, SLC39A6, ERCC1, ITGB1, CRK, RPUSD2, KLF1, PRF1, MEF2D, N4BP1, FLI1, FER, ACVR1B, EIF3E, JMJD6, DMXL1, CYP2F1, ALDH6A1, KNG1, GM2A, HNRNPA1, TTLL5, KAT7, UVRAG, PDE1A, LAMC2, DUSP5, OGT, ZNF451, PLK4, ALB, CFLAR, ZNF217, HIP1R, DIAPH1, PRRG2, WT1, MASP2, GCDH, TAPBP, TSPAN3, ATP6AP2, NFX1, DNPH1, CREBBP, MMP20, NR1I2, SLC16A7, CYTH2, FGFR1, MAPK4, ATP2A3, F10, DIMT1, RHEB, EBAG9, CA2, GCH1, SNRPF, OR1E1, TRIM24, CDH6, KRT18, SMPD1, PPP2CB, HNF1B, HNRNPK, SMAD6, TAGLN2, NCF4, VCL, GH1, CCR9, DNM1L, ATF7, MAPK9, SPINK4, RAP2A, TACR1, CYP2D6, PML, YWHAE, ZNF652, RPL22, IFT38, ZNF8, RHOC, CFTR, TST, VPS39, PTGER3, BBS9, BTN3A2, PGK1, KCNMA1, MFAP3L, CLTB, VIP, GRB10, HBE1, POU6F2, TRAF3IP2, NEK1, TNFAIP3, SP2, CA5B, HNRNPDL, IGFBP5, MPZL2, DLEC1, PGM1, CCND1, DDX3Y, POFUT2, RBBP5, TNFAIP8, PPIC, CDK7, DNAJC13, GPR176, FAM13A, DHPS, HPS1, COL1A1, SLC25A3, CCL4, USP8, ASNS, MAN2A1, GJA1, UPF1, HBB, TSC22D3, SEMA3C, SMARCB1, SIGLEC7, TLR6, MT1H, AP2A2, GPR19, XBP1, AVL9, ABCG1, HSP90AA1, ENTPD4, SERPINA7, GADD45B, VDAC2, PDE6C, PRKAR1A, TRIM37, MASP1, PHYHIP, PIK3C3, KITLG, CRTAP, MRPS12, PAFAH1B3, SLC23A2, POM121, PAX2, PARVB, RBPMS, FCER2, AGFG2, CETN3, ETS1, OAT, DIDO1, ADSL, ARFGAP3, PPP1R15A, SCO2, NFKB2, DRAP1, NAP1L1, GABBR1, PRMT1, MECOM, TGM4, RUNX1T1, SORT1, ATXN1, NSL1, DCT, MKRN3, ABCB11, CDH12, FST, YKT6, TYRO3, XRCC6, DYNLT1, SNRPB, SPTBN1, KAT5, PHTF1, SACM1L, RNF103, OPRM1, MMP15, B4GALT4, NR4A3, PDGFRA, ISG15, PHLDA2, RANGAP1, CYTH3, CLCN7, CSF3R, PAFAH1B1, PFDN1, FOSL2, LAMA2, TFE3, LARP4B, AGTR1, CUX1, FGF12, IRF5, BAX, NUP160, LDLR, NR2C1, GALNS, CASP4, LDOC1, PRDX6, SPCS2, COL19A1, CDK16, CDKN2C, MAP3K4, CSHL1, F2RL2, ATXN2, SHH, KAZN, NUP210, KCNH1, SLC35A2, SMARCC1, PDHB, CLPP, SP110, SZT2, GPD1, DHX16, IPO13, PTK2B, P2RX3, GRB2, ATXN2L, MID2, F7, TAP2, PGM3, TGFB2, COPE, ERF, CTTN, LGMN, ATP2B4, AQP3, TFIP11, NEBL, TACSTD2, S100A10
Column: DataSheet_4.xlsx-merged_dataset-Genes

Genes (10): DNAJA3, ATF6, MTCH2, RBPJ, CD22, ECHS1, AVPR1A, S100A2, CASP1, IFI6
Column: Table_7.docx-0-S_typhi_Vietnam

Genes (9): RSAD2, IDO1, CXCL10, SERPING1, ANKRD22, IFI44L, SEPTIN4, FCGR1A, C1QB
Column: Table_7.docx-0-S_typhi_Oxford

Genes (10): ORM1, CD177, FPR2, FCAR, PLSCR1, IL1R2, ARG1, BMX, CEACAM1, CPD
Column: Table_7.docx-0-ETEC

Genes (10): G0S2, IL1B, RGS1, DUSP2, MAFF, IL6, CXCL8, CXCL2, IFI27, CD83
Column: Table_7.docx-0-Rotavirus

Genes (10): NHLH1, LPAR1, HAAO, CLUL1, CXXC1, TK1, NUP50, ATP11A, CCL27, CLEC4E
Column: Table_7.docx-1-S_typhi_Vietnam

Genes (10): CACNA2D3, FCGBP, LRRN3, PASK, TMEM8B, DPEP3, OLIG1, FCER1A, CLC, PIK3IP1
Column: Table_7.docx-1-S_typhi_Oxford

Genes (10): CLC, PRKACB, PAX5, KLF12, BCL11B, CD52, RASGRP1, OSBPL10, RPL9, NMT2
Column: Table_7.docx-1-ETEC

Genes (10): PPBP, F13A1, ITGA2B, HBB, HBG1, IL16, NRGN, CCR2, SEPTIN5, HBA2
Column: Table_7.docx-1-Rotavirus

Genes (18): IL6, CD4, EGFR, IFIT5, BST2, LCK, CCL2, CD247, HRAS, SRC, PIK3CA, SOS1, CD28, IFIT1, IL1A, KRAS, ADAR, IL1B
Column: Table_7.docx-3-MCC

Genes (19): CD247, IFIT5, CCL20, CD2, BST2, IFI27, CCL3, ADAR, ERBB3, VCL, CD79A, FLT1, IFITM2, MAPK6, EPHB1, PSMB8, PDGFA, LCK, CD79B
Column: Table_7.docx-3-DMNC

Genes (17): ITGB1, PIK3CA, CASP1, SHC1, SRC, PLAUR, CTNNB1, HRAS, CD4, EGFR, AKT1, OAS2, STAT1, ITGB3, RELA, RIGI, NOD2
Column: Table_7.docx-3-BN

Paper: PMC10906661 (part 2 of 2)
